Gene lists read by software from the paper's tables and supplementary files (Rummagene). Names were converted to human gene symbols, whatever the organism studied; row order is not kept.

Genes (17): ABCB4, ATM, CBLB, CD36, CHD8, DPYD, EPHA1, ERBB3, ESR1, MLH1, MSH3, NOTCH1, NOTCH4, PRPF8, STAT6, TP53, UPF3B
Column: biomolecules-10-00698.nxml--Gene_HGNC_Symbol
Caption: in the tumors had never been reported. These 19 driver mutations are listed in **Table 1**  Genes and associated exonic variants, presented as driver mutations (known or predicted) of breast cancer in women from Southwest ColombiaABCB4ATMCD36CHD8DPYDEPHA1ERBB3ESR1MLH1MSH3NOTCH1NOTCH4STAT6TP53UPF3BCBLBPRPF8

Paper: PMC7277822
